Paper: PMC10806268 (part 6 of 167)
Source: Rummagene, which extracts columns of genes from supplementary tables. Genes are given as human symbols even where the study used another organism, and not in the table's order.

Column: mmc5.xlsx-h_all_v2022_1_Hs_symbols-Unnamed_68
Genes (2375): A1CF, A4GALT, AANAT, AARS1, AATF, ABAT, ABCA2, ABCC2, ABCC6, ABCG4, ABCG8, ABHD5, ABITRAM, ABL1, ABL2, ABLIM2, ACAA1, ACACB, ACAD10, ACADL, ACADM, ACADVL, ACAT1, ACE, ACE2, ACER2, ACIN1, ACOT2, ACOX1, ACSL4, ACSL5, ACSM4, ACTBL2, ACTL6A, ACTL6B, ACTN1, ACTN2, ACTN4, ACTR8, ACVR1, ACVR2B, ACY3, ADAMTS1, ADAMTS12, ADAMTS14, ADAMTS19, ADCY7, ADCY8, ADCYAP1, ADCYAP1R1, ADD2, ADGRA2, ADGRF5, ADGRG1, ADGRL1, ADIPOQ, ADIRF, ADK, ADORA2B, ADRA2B, ADRA2C, ADRB2, ADRM1, AGAP2, AGER, AGMAT, AGMO, AGPAT2, AGRN, AGTR2, AHCYL1, AHI1, AIF1, AK1, AKAP11, AKAP13, AKAP5, AKAP6, AKIRIN2, AKR1C1, AKR1C3, AKT1, AKT2, ALAD, ALK, ALOX12, ALOX15B, ALOX5, ALX4, AMACR, AMBP, AMIGO1, AMIGO3, AMPH, ANAPC7, ANGPT1, ANK2, ANKRD28, ANO6, ANXA1, ANXA2, ANXA8, AOC1, AP2M1, AP3D1, AP4M1, APC, APOA1, APOA2, APOA4, APOC3, APOH, APP, APPL2, ARAF, ARAP1, ARCN1, AREG, ARF6, ARFGEF1, ARHGAP26, ARHGAP4, ARHGAP40, ARHGAP42, ARHGDIA, ARHGEF18, ARHGEF37, ARID1B, ARID3A, ARK2C, ARL2, ARNT, ARRB2, ARX, ASB11, ASB2, ASGR1, ATF2, ATF4, ATG9B, ATP11A, ATP13A1, ATP1A3, ATP1B1, ATP2B4, ATP2C2, ATP4B, ATP5F1A, ATP5PD, ATP5PF, ATP6V0E2, ATP6V1C1, ATP6V1E1, ATP6V1G1, ATPSCKMT, ATR, ATXN3, AUNIP, AURKAIP1, AUTS2, AVIL, AVPR1A, AVPR1B, AXIN1, AXIN2, AZU1, B2M, B4GALT1, B4GALT4, B4GALT5, B9D1, BABAM1, BACC1, BACE1, BAG3, BAIAP2L1, BAMBI, BANK1, BAP1, BAX, BBIP1, BBS1, BBS2, BBS4, BBS7, BCAR1, BCAS3, BCKDK, BCL10, BCL2, BCL2L1, BCL3, BCO1, BCR, BDKRB2, BDNF, BHLHE40, BICDL2, BIN1, BIN3, BIRC2, BIRC7, BLOC1S1, BLVRA, BMI1, BMP10, BMP2, BMP4, BMPR1A, BMPR1B, BMPR2, BOD1, BOP1, BPIFA1, BRAF, BRCC3, BRD7, BRINP3, BRIP1, BRMS1, BTN3A1, BTNL9, BTRC, BUB1B, C12orf57, C1orf146, C2CD2L, C4A, C4B, C4BPA, C5AR2, CA6, CABLES1, CACNA1C, CACNA1D, CACNA1H, CACNA2D1, CACNA2D2, CACNG5, CACNG7, CALCA, CALM1, CALM3, CALR, CAMK2G, CAMKK2, CANT1, CAP2, CAPN10, CAPN3, CAPN5, CARMIL1, CASC3, CASK, CASP1, CASP10, CASP2, CASP3, CASP9, CAT, CATSPER1, CAV1, CAVIN1, CBARP, CBLIF, CBY1, CCDC38, CCDC47, CCDC51, CCDC69, CCDC88B, CCDC92, CCL13, CCL18, CCL19, CCL24, CCL26, CCL5, CCL7, CCL8, CCN1, CCN2, CCN3, CCND1, CCNE1, CCNG2, CCNY, CCR1, CCR2, CCR7, CCT5, CCT6A, CCZ1B, CD109, CD160, CD1D, CD226, CD276, CD2AP, CD300LF, CD36, CD3E, CD4, CD40, CD59, CD81, CD84, CD86, CD99L2, CDC16, CDC34, CDC37, CDCA5, CDCA8, CDH15, CDH18, CDK2, CDK4, CDK5RAP1, CDK5RAP2, CDK5RAP3, CDKL5, CDKN2D, CDKN3, CDX1, CEACAM1, CEACAM7, CEBPA, CEBPB, CEBPG, CELF1, CENPE, CENPF, CENPT, CEP250, CEP63, CEP72, CES1, CFDP1, CFL1, CFTR, CGA, CGAS, CHAC1, CHADL, CHCHD1, CHCHD4, CHD7, CHEK1, CHFR, CHI3L1, CHI3L2, CHIT1, CHL1, CHMP2A, CHMP2B, CHMP4B, CHMP6, CHN1, CHPF, CHPT1, CHRNA10, CHRNA3, CHRNA7, CHRNA9, CHRNB3, CHRNB4, CHST8, CHSY1, CHTF8, CHUK, CIB2, CIDEB, CIMAP1A, CIT, CITED2, CKLF, CLCA1, CLCF1, CLCN1, CLCN2, CLCN3, CLDN10, CLDN11, CLDN18, CLDN20, CLDN7, CLEC10A, CLEC4G, CLIC4, CLIC5, CLINT1, CLK2, CLN3, CLPTM1, CLTA, CLVS1, CMA1, CMBL, CMTM3, CNDP2, CNGA1, CNIH2, CNMD, CNOT1, CNOT2, CNOT8, CNPPD1, CNST, CNTN1, CNTNAP1, COA6, COCH, COG3, COG5, COIL, COL20A1, COL28A1, COL3A1, COL4A3, COL5A3, COL6A1, COL6A2, COL9A3, COLEC12, COMMD1, COPB1, COPS7A, COPS7B, CORO1A, CORO1C, CORO2A, COX16, COX7A1, CPLX2, CPNE1, CPSF4, CPT1B, CRABP1, CRABP2, CRB2, CRB3, CREB1, CREB3, CREBBP, CREM, CRHBP, CRKL, CRLF1, CRTAM, CRY2, CRYAA, CRYZ, CSAD, CSF1, CSF1R, CSF2, CSF3R, CSGALNACT2, CSH2, CSK, CSNK1G3, CSNK2A1, CSNK2A2, CSPG4, CSPG5, CST2, CST6, CT45A1, CTBS, CTCF, CTDNEP1, CTDP1, CTHRC1, CTNNA2, CTNNB1, CTR9, CTSG, CTSK, CTSS, CTTN, CXCL1, CXCL8, CYB561, CYB5R1, CYFIP1, CYP11B2, CYP19A1, CYP20A1, CYP26A1, CYP26B1, CYP2C9, CYP2D6, CYP2D7, CYP2E1, CYP2R1, CYP4A11, CYP4F2, CYP51A1, CYP7B1, CYSLTR1, DAB2, DAB2IP, DAG1, DAND5, DAP, DAPK2, DAPK3, DAZ4, DBI, DBN1, DBT, DCN, DCTN1, DCUN1D2, DDB1, DDHD1, DDI2, DDIT3, DDIT4, DDR2, DDX20, DDX25, DDX39B, DDX3X, DDX47, DDX5, DEAF1, DEF8, DEFA1B, DEFB114, DEFB128, DENND1C, DENND4A, DERL1, DERL2, DES, DESI1, DFFA, DGKD, DHFR, DHH, DHRS7B, DHRS7C, DHX58, DICER1, DIS3L, DISC1, DKK1, DLD, DLG1, DLG4, DLG5, DLGAP3, DLL1, DLL3, DLL4, DMAP1, DMRT2, DMTN, DNAAF1, DNAAF4, DNAH1, DNAH6, DNAJA3, DNAJB12, DNAJB2, DNAJC10, DNAJC5, DNM2, DNMT3A, DNMT3B, DNPH1, DOCK1, DOCK10, DOCK11, DOLK, DPY30, DRAXIN, DRD2, DRD3, DRG1, DSCAML1, DSG1, DSP, DTX3L, DTYMK, DUS2, DUSP1, DUSP10, DUSP26, DVL1, DVL3, DYNC1LI1, DYNLT4, DYRK1A, DYRK3, E2F1, E2F3, E2F4, E2F7, EBAG9, ECE1, ECH1, ECI1, ECI2, ECM1, ECT2, EDAR, EDN1, EDNRB, EFNA1, EFNA5, EFNB3, EGF, EGFR, EGR1, EGR2, EHD1, EHHADH, EIF2AK1, EIF2AK2, EIF2B1, EIF2S2, EIF3C, EIF3H, EIF4A1, EIF4H, EIF6, ELANE, ELAVL1, ELFN2, ELK1, ELMO1, ELOB, ELOVL5, ELOVL7, ELP5, EMB, EMD, EMILIN1, EMILIN2, EML5, ENDOG, ENDOU, ENPEP, ENPP7, ENSA, ENTR1, EP300, EPB41L2, EPB41L4B, EPDR1, EPHA3, EPHA4, EPHA7, EPHB2, EPHB3, EPHX2, EPO, EPRS1, EPS15, EPS8, ERBB2, ERBB4, ERC1, ERCC1, EREG, ESPL1, ESR1, ESRP2, ESRRB, ESYT2, ETAA1, ETFB, ETFBKMT, ETFDH, EVI2B, EVX2, EXD2, EXO5, EXOC1, EXOSC3, EXOSC8, EXPH5, EXT1, EZH2, F2R, F2RL3, FAAH, FADD, FADS1, FAH, FAM162A, FAM209A, FAM20C, FAM3C, FAN1, FANCA, FANCD2, FASLG, FASN, FBN2, FBP1, FBXO22, FBXO27, FBXO43, FBXO9, FBXW7, FBXW8, FCER1G, FCGR1A, FCGR3A, FCHSD2, FEN1, FER, FERMT1, FES, FFAR4, FGA, FGB, FGF1, FGF10, FGF13, FGF14, FGF18, FGF2, FGF3, FGF9, FGFR1, FGFR2, FGFR3, FICD, FIS1, FKBP1B, FLNA, FLRT2, FLVCR1, FMN2, FMO4, FMR1, FN1, FOLH1, FOLR1, FOXF1, FOXG1, FOXK2, FOXN4, FOXO3, FOXP1, FOXP3, FRS2, FSHB, FST, FUT7, FYB2, FYN, FZD1, FZD10, FZD5, FZD6, FZD8, G6PD, GABARAP, GADD45A, GAL3ST1, GALR3, GATA1, GATA2, GATA3, GATAD2A, GATC, GATM, GBA1, GBA2, GBF1, GBGT1, GBP4, GCG, GCGR, GCK, GCKR, GCN1, GCNT2, GDF2, GDNF, GET4, GFRA1, GFRA2, GGT1, GHRL, GHSR, GINS4, GIP, GIT1, GJA1, GJC3, GLA, GLB1, GLE1, GLI1, GLI2, GLI3, GLMN, GLRA1, GLRB, GLYATL2, GMNN, GNA13, GNAI1, GNAI2, GNAT1, GNAZ, GNB2, GNB3, GNB5, GNG4, GNG7, GNG8, GNGT1, GNPTG, GOLPH3, GOPC, GPAM, GPAT3, GPC3, GPER1, GPI, GPLD1, GPR17, GPR183, GPR88, GPT, GPX1, GRB14, GRB2, GREM1, GRID1, GRIK4, GRIN2A, GSDMD, GSKIP, GSR, GSTA1, GSTM1, GSTM4, GSTO2, GSX1, GTF2H4, GTF2H5, GUCA1A, GUCY1A1, GUCY2D, H1-4, H2AB1, H2AC18, H2AC19, H2AJ, H2AX, H2BC10, H2BC12, H2BC12L, H2BC13, H2BC17, H2BC21, H2BC26, H2BC4, H2BC6, H2BC7, H2BC8, H2BC9, H3C12, H3C15, H3C3, H3C7, H4C1, H4C11, H4C13, H4C14, H4C5, H4C6, H4C8, H4C9, HACD3, HACL1, HADH, HAVCR2, HAX1, HBB, HBEGF, HCAR2, HCCS, HCK, HDAC10, HDGFL2, HECW1, HELZ2, HENMT1, HESX1, HEXIM1, HEY2, HGF, HHEX, HIF1A, HINFP, HIPK2, HK1, HK2, HLA-A, HLA-DPA1, HLA-DRA, HLA-DRB4, HLA-G, HLX, HMGB1, HMGCR, HMGCS1, HMGCS2, HMMR, HMOX1, HMX2, HNMT, HNRNPA1, HNRNPA1L2, HNRNPAB, HNRNPD, HNRNPH1, HNRNPU, HNRNPUL1, HOMER1, HOOK2, HORMAD1, HOXA2, HOXA7, HOXA9, HOXB8, HPCA, HRAS, HRG, HRH3, HRH4, HS3ST3A1, HSBP1, HSD17B1, HSD17B10, HSD17B3, HSP90AA1, HSP90AB1, HSP90B1, HSPA1B, HSPA1L, HSPA6, HSPA8, HSPB1, HSPB2, HSPBP1, HSPD1, HSPE1, HTATIP2, HTATSF1, HTR2A, HTR2B, HTR3D, HTR3E, HTR6, HTRA2, HYAL2, HYAL3, IAPP, ICAM1, ICAM4, ICE1, ICMT, IDH3B, IDI1, IDUA, IER5, IFITM1, IFNA1, IFNA17, IFNA4, IFNA5, IFNA6, IFNA8, IFNAR2, IFNG, IFNL1, IFNW1, IFT172, IFT38, IFT81, IFT88, IGF1, IGF2BP1, IGF2BP3, IGF2R, IGFBP1, IGFBP2, IGLL1, IHH, IKBKB, IKZF1, IKZF3, IL10, IL12A, IL12RB1, IL13, IL17A, IL17D, IL17RD, IL18, IL19, IL1B, IL2, IL20, IL21, IL22RA1, IL23A, IL23R, IL24, IL27RA, IL31RA, IL33, IL34, IL36RN, IL4, IL5RA, IL6, IL6ST, IMPA2, INCENP, ING2, INHA, INPP5B, INPP5D, INPP5J, INPP5K, INS, INSIG2, INSL3, INTS5, IP6K1, IP6K2, IPO5, IPO7, IQGAP1, IQGAP3, IQUB, IRAG2, IRAK2, IRF1, IRF2BP2, IRF8, IRGM, IRS1, IRS2, ISG15, ISL1, ISM1, ITCH, ITGA1, ITGA2, ITGA3, ITGA8, ITGAM, ITGAV, ITGAX, ITGB1, ITGB3, ITGB7, ITGB8, ITIH3, ITPK1, ITPR3, IZUMO1R, JAG1, JAK2, JARID2, JMJD4, JMY, JSRP1, JTB, JUN, JUP, KALRN, KANK1, KANK3, KASH5, KAT2A, KAT5, KAT6A, KAT7, KCNA2, KCNA3, KCNA5, KCND1, KCND2, KCNE5, KCNG2, KCNG3, KCNH3, KCNH4, KCNIP2, KCNIP3, KCNJ1, KCNJ11, KCNJ12, KCNJ16, KCNJ5, KCNK18, KCNK3, KCNQ1, KCNQ2, KCNS3, KDM3A, KDM5D, KDM6B, KDM8, KDR, KEAP1, KHDC3L, KIDINS220, KIF18A, KIF1A, KIF23, KIF2A, KIF2B, KIF2C, KIF5B, KIFAP3, KIFC2, KIR2DL3, KIR2DL4, KIT, KL, KLC3, KLF15, KLF4, KLF7, KLHDC1, KLHL2, KLK6, KLRC3, KMT5A, KMT5C, KNCN, KNL1, KPNA2, KRAS, KRT1, KRT36, KRT6C, KRT72, KRT74, KRT76, KRTAP6-2, KYAT3, LACTB2, LALBA, LAMA1, LAMTOR1, LANCL1, LARGE1, LARGE2, LARP1, LARS1, LAS1L, LCE2D, LCK, LCLAT1, LEP, LEPROTL1, LGALS16, LGALS3, LGALS8, LGALS9, LGALS9B, LGR4, LHCGR, LIFR, LILRB3, LILRB4, LIMCH1, LINGO4, LIPA, LIPK, LIX1L, LLGL1, LMAN1, LMAN1L, LMBR1L, LMNA, LMOD1, LOXL2, LPAR3, LPL, LPO, LRFN4, LRG1, LRIG3, LRP5, LRP6, LRP8, LRRC4, LRRC52, LRRK2, LRRN4, LRRTM1, LRRTM3, LRWD1, LSM7, LTA, LTF, LY6E, LY6H, LYN, LYPD1, LYZ, LZTS1, MACC1, MACF1, MACIR, MACROD2, MAGEA3, MAGI3, MALT1, MAN1B1, MAN2B2, MAP1LC3B, MAP2K1, MAP2K2, MAP2K5, MAP3K14, MAP3K3, MAP3K7, MAP4K1, MAP9, MAPK1, MAPK10, MAPK11, MAPK14, MAPK3, MAPK7, MAPK8, MAPK9, MAPKAP1, MAPKAPK2, MAPRE2, MAPT, MARCHF1, MARCHF3, MARK2, MAVS, MBOAT1, MBOAT4, MBP, MCM3, MCM7, MCM8, MCOLN2, MCRS1, MDC1, MDH1B, MDK, MDM2, MEAF6, MED1, MED12, MED16, MED18, MED23, MED27, MED28, MED4, MEF2C, MEGF10, MEIOB, MEIS2, MET, MGAM, MICA, MICALL2, MID1IP1, MIEF2, MIIP, MISP, MITF, MKKS, MLIP, MLLT3, MLST8, MMAA, MMP14, MMP8, MMUT, MOB3A, MOGAT3, MPC2, MPI, MREG, MRNIP, MRPL11, MRPL52, MRPL53, MRPS11, MRPS33, MRPS5, MSH2, MST1R, MSTN, MT-ATP8, MT-CYB, MT-ND2, MT-ND4, MT1E, MT3, MTA1, MTA2, MTA3, MTCL1, MTHFD2L, MTMR2, MTOR, MTPN, MUC1, MUC20, MUC5AC, MUL1, MVD, MYC, MYH4, MYH6, MYH7, MYH9, MYL3, MYLK2, MYO15A, MYO18A, MYO1A, MYO1E, MYO1G, MYO1H, MYO6, MYOC, MYOM2, MYRIP, NAA10, NAA60, NACA, NACC2, NAGLU, NALCN, NBN, NCAPG, NCBP1, NCBP2, NCEH1, NCF1, NCF4, NCK2, NCKAP1L, NCOA2, NCOA4, NCOA6, NDC1, NDST1, NDST2, NDUFA3, NDUFA8, NDUFAF7, NDUFB1, NDUFB9, NDUFC1, NDUFS1, NDUFS2, NECTIN3, NEDD4L, NEIL1, NEK2, NELFB, NEMF, NEO1, NETO1, NEU3, NEUROD1, NF1, NFATC2, NFATC3, NFATC4, NFE2L2, NFKB1, NFYA, NGFR, NHERF4, NID1, NIPBL, NKD1, NKD2, NKG7, NKIRAS2, NKX2-6, NKX3-1, NKX6-2, NLGN2, NLN, NLRP10, NLRP3, NLRX1, NME3, NMNAT2, NMU, NMUR2, NODAL, NOMO3, NOP14, NOTCH1, NOTCH4, NOVA2, NOX3, NOX4, NPEPPS, NPFFR2, NPHP3, NPLOC4, NPM1, NPPA, NPPB, NPPC, NPR1, NPR3, NPTN, NPY, NPY5R, NQO1, NR2E1, NR2F6, NR4A3, NRG1, NRP1, NRXN2, NSFL1C, NSMCE1, NSMCE2, NTF3, NTNG2, NTRK2, NTRK3, NTS, NTSR1, NUAK1, NUB1, NUDT16L1, NUDT21, NUDT5, NUDT9, NUMBL, NUP210, NUP98, NXF1, NXN, OAZ2, OCEL1, OCRL, ODAD3, OGT, OLFM3, OMG, OPHN1, OPN4, OPRD1, OR10A7, OR10J5, OR10P1, OR13C3, OR1F1, OR1N1, OR2AJ1, OR2K2, OR6B1, OR8H2, OR9A2, ORC1, ORMDL2, OSBPL5, OSBPL7, OSTF1, OTOG, OTUB1, OTUD4, OTUD7B, OTX1, OVGP1, OXR1, OXT, OXTR, P2RX1, P2RX4, P2RX7, P2RY6, P4HB, PAAF1, PABPC1, PACRG, PACS2, PACSIN1, PADI2, PAK1, PAK2, PAK3, PAQR3, PAQR5, PARD3, PARK7, PARP1, PARVA, PASD1, PASK, PATE4, PATZ1, PAX2, PAX6, PAXIP1, PBK, PBRM1, PBX1, PCBP4, PCDH12, PCGF6, PCK2, PCNA, PDCD2, PDE12, PDE1B, PDE3A, PDE4B, PDE4D, PDE6B, PDE9A, PDGFA, PDGFB, PDGFRA, PDGFRB, PDK3, PDK4, PDLIM3, PDPK1, PDXP, PER1, PES1, PFKFB2, PFKFB3, PFKL, PFN1, PGAM1, PGRMC1, PHB2, PHC1, PHF10, PHF8, PIBF1, PICK1, PID1, PIDD1, PIGA, PIGN, PIGT, PIGW, PIK3C2G, PIK3CA, PIK3CD, PIK3CG, PIK3R1, PIK3R4, PIK3R6, PIM1, PINK1, PIP5K1A, PITPNA, PITX3, PKD2, PKP2, PKP4, PLA2G12A, PLA2G1B, PLA2G2C, PLA2G2D, PLA2G5, PLA2G7, PLAA, PLAGL2, PLAT, PLB1, PLCB1, PLCG2, PLCZ1, PLD4, PLEKHG2, PLK1, PLK2, PLK3, PLSCR3, PLVAP, PLXNB2, PLXND1, PMAIP1, PMEL, PMPCA, PNKD, PNPLA7, PNRC1, PODXL, POFUT2, POGLUT3, POLB, POLD3, POLDIP2, POLE3, POLG2, POLH, POLI, POLR1H, POLR2A, POLR2B, POLR2H, POLR2I, POLR2L, POLR3F, POLR3G, POLR3H, POMGNT1, POTEF, POU4F1, POU4F2, PPARA, PPCS, PPID, PPM1F, PPME1, PPP1CB, PPP1R12A, PPP1R15A, PPP1R17, PPP1R3F, PPP2CA, PPP2CB, PPP2R1A, PPP2R5C, PPP2R5D, PPP3CA, PPP3CB, PPP3R2, PPP4R3A, PPP4R4, PPRC1, PPT1, PPWD1, PRDX5, PRICKLE1, PRIM1, PRIM2, PRKAA2, PRKACA, PRKACB, PRKACG, PRKAR1A, PRKAR1B, PRKAR2B, PRKCA, PRKCB, PRKCD, PRKCE, PRKCG, PRKCI, PRKCQ, PRKCZ, PRKDC, PRKN, PRMT1, PRNP, PROM1, PROX1, PRR7, PRRT2, PRRX1, PRSS2, PRSS50, PRSS8, PRTN3, PSD, PSEN1, PSMA4, PSMA7, PSMA8, PSMB10, PSMB11, PSMB4, PSMB5, PSMB7, PSMB9, PSMC1, PSMC2, PSMC3, PSMC6, PSMD1, PSMD13, PSMD14, PSMD3, PSMD4, PSMD7, PTBP1, PTCD2, PTEN, PTGDR2, PTGER3, PTGFR, PTGIS, PTH, PTH1R, PTK2, PTK2B, PTK7, PTP4A3, PTPN11, PTPN6, PTPRD, PTPRG, PTPRS, PTX3, PYCARD, PYCR3, RAB11B, RAB12, RAB21, RAB27A, RAB27B, RAB2A, RAB31, RAB35, RAB3A, RAB3IP, RAB4A, RAB5C, RAB6D, RAB7A, RAB7B, RABGAP1, RAC1, RACGAP1, RACK1, RAD17, RAD23B, RAET1G, RAF1, RAG1, RALGDS, RAN, RANBP2, RANGAP1, RAP1B, RAP2B, RAPGEF1, RAPGEF5, RARB, RARG, RASA3, RASGRP3, RASSF1, RASSF2, RB1, RBBP5, RBBP7, RBCK1, RBM8A, RBMS1, RBMX, RBPJ, RBX1, RCC2, RDH13, RECQL, REEP3, REEP6, REG3G, RELN, REPS1, RETN, RETREG3, RETSAT, RFC3, RFPL1, RFPL2, RFTN1, RFX4, RGCC, RGS14, RHEB, RHOA, RHOG, RHOJ, RHOT1, RHPN1, RIF1, RIGI, RINL, RIPK1, RIPK2, RIPOR2, RMI2, RNASE8, RNASEH1, RNASEH2A, RNASEK, RND2, RNF11, RNF111, RNF113B, RNF122, RNF125, RNF13, RNF139, RNF144B, RNF4, RNPS1, ROBO1, ROCK1, ROCK2, ROPN1B, ROR2, RORC, RPA1, RPA2, RPL23, RPL24, RPL26, RPL26L1, RPL30, RPL35, RPL39L, RPL7, RPL7A, RPL8, RPLP0, RPP21, RPRM, RPS12, RPS27A, RPS27L, RPS4X, RPS6, RPS7, RPS9, RRM1, RRM2B, RTN4, RTP1, RUNX2, RUNX3, RUVBL1, RUVBL2, RWDD3, RXFP2, RXFP3, RXRA, RYK, S100A7, S1PR1, S1PR2, S1PR3, SALL1, SAMD9, SAP30, SAPCD2, SASH3, SCAMP5, SCAP, SCARB1, SCIMP, SCN10A, SCN3B, SCRIB, SCT, SCTR, SCYGR6, SDAD1, SDC1, SDF4, SDHA, SDHAF3, SDR16C5, SDSL, SEC11C, SEC13, SEC16A, SEC23B, SEC24A, SEC24B, SEC24D, SEC61B, SELE, SELENOS, SELENOT, SEM1, SEMA3C, SEMA4B, SEMA4D, SEMA4F, SEMA5A, SEMA5B, SENP1, SENP8, SEPTIN4, SERBP1, SERP1, SERPINA1, SERPINA11, SERPINB13, SERPINB3, SERPINE1, SERPING1, SETD7, SEZ6, SF1, SFRP1, SFRP2, SFTPA1, SGK1, SGK3, SGSM3, SH3BP4, SH3D19, SH3RF1, SH3RF2, SH3RF3, SHANK3, SHC1, SHC2, SHH, SHLD3, SHROOM4, SIK2, SIN3A, SIRT1, SIRT2, SIRT4, SIRT6, SIX1, SIX2, SIX4, SKA2, SKI, SLA2, SLAMF1, SLC10A7, SLC12A7, SLC12A9, SLC15A4, SLC16A2, SLC17A3, SLC17A7, SLC19A2, SLC1A2, SLC1A3, SLC1A4, SLC1A5, SLC1A6, SLC22A1, SLC22A17, SLC22A2, SLC23A3, SLC24A2, SLC25A11, SLC25A12, SLC25A25, SLC25A3, SLC25A30, SLC25A31, SLC25A4, SLC25A6, SLC26A11, SLC26A5, SLC27A1, SLC29A2, SLC32A1, SLC35A3, SLC36A4, SLC37A2, SLC38A1, SLC39A2, SLC39A7, SLC39A8, SLC43A1, SLC43A3, SLC46A2, SLC4A10, SLC4A11, SLC4A4, SLC52A3, SLC5A12, SLC5A8, SLC6A16, SLC6A8, SLC7A11, SLC7A8, SLC9A1, SLCO4A1, SLITRK5, SMAD1, SMAD3, SMAD4, SMARCA5, SMARCD1, SMARCD2, SMARCE1, SMC2, SMC5, SMCR8, SMG1, SMPD4, SMURF1, SMYD3, SNAI2, SNAP23, SNAP29, SNCA, SNRNP200, SNRPA, SNRPB, SNRPB2, SNRPD2, SNRPD3, SNX12, SNX2, SNX4, SOAT2, SOCS2, SOD1, SOD2, SON, SORBS1, SORT1, SOS2, SOWAHC, SOX17, SOX2, SOX4, SOX9, SPAST, SPDYA, SPG11, SPHK1, SPHK2, SPI1, SPINK1, SPINK5, SPON1, SPR, SPTA1, SPTLC1, SQLE, SRC, SRD5A3, SREBF1, SRF, SRGAP2, SRPK1, SRR, SRSF10, SSBP1, ST3GAL1, ST3GAL3, ST3GAL4, ST8SIA1, STAT1, STAT3, STAT5B, STAT6, STAU1, STAU2, STC1, STIM2, STK11, STK26, STK3, STK32A, STK39, STK40, STMN1, STMP1, STON2, STOX1, STRAP, STX2, STX5, STXBP1, STXBP2, STXBP3, SUCNR1, SUDS3, SULT1A4, SULT1B1, SUMO3, SUN1, SUPT4H1, SUPT6H, SUSD5, SVIL, SYCP1, SYK, SYNE4, SYNJ1, SYP, SYT13, SYT4, SYT8, SYT9, SYVN1, TACR1, TACR2, TACR3, TACSTD2, TAF11, TAF13, TAF4, TAF9, TAF9B, TAGAP, TAMM41, TARBP2, TARDBP, TAS1R3, TASOR, TBC1D10B, TBK1, TBX2, TBX20, TBX21, TBX5, TBX6, TCEA1, TCF23, TCF7, TCTN1, TDG, TDRD5, TDRD9, TENT2, TENT4B, TENT5A, TERF2IP, TET3, TFAP2A, TFE3, TFRC, TGFA, TGFB1, TGFB2, TGFB3, TGFBR1, TGFBR3, TGIF2, THAP7, THBS1, THOC1, THY1, TIA1, TIAM2, TICAM2, TIFA, TIMM10, TIMM17A, TIMM21, TIRAP, TK1, TKFC, TLE1, TLK2, TLR1, TLR2, TLR3, TLR4, TLR6, TLR7, TLX2, TMED10, TMED3, TMEM106B, TMEM107, TMEM120B, TMEM127, TMEM17, TMEM179B, TMEM182, TMEM38A, TMEM67, TMEM98, TMIGD3, TMOD4, TMSB15A, TNF, TNFRSF14, TNFRSF1A, TNFRSF21, TNFSF13, TNNI1, TNNT2, TNNT3, TNPO1, TOGARAM1, TOM1L2, TOMM70, TP53, TPCN1, TPD52, TPH2, TPM4, TPR, TPRA1, TPX2, TRAPPC9, TREM2, TRERF1, TRIM16, TRIM27, TRIM31, TRIM37, TRIM38, TRIM50, TRIML1, TRIOBP, TRMT11, TRPM6, TRPV1, TRPV4, TSC1, TSEN2, TSLIG3B, TSPYL4, TTBK1, TTC8, TTL, TTLL6, TUBA1B, TUBA1C, TUBA3C, TUBA4A, TUBA8, TUBAL3, TUBB4B, TUBB8, TUBE1, TUBGCP6, TUT4, TWNK, TXNIP, TYMP, TYMS, TYRO3, TYROBP, UBA1, UBA52, UBB, UBC, UBE2B, UBE2D2, UBE2N, UBE2U, UBE2V2, UBQLN2, UBR1, UBXN2B, UBXN4, UCN3, UGT1A1, UGT2B7, UGT8, UHMK1, ULK1, UMPS, UNC13D, UPK1A, UPP2, UQCRFS1, UQCRH, UROC1, USF1, USO1, USP15, USP22, USP27X, USP33, USP35, USP37, UTP4, VAMP1, VAMP2, VAMP7, VASH1, VASN, VAV1, VAV3, VAX2, VCL, VILL, VIPR2, VMA12, VPS11, VPS13B, VPS33A, VPS35, VPS39, VPS4A, VPS53, VPS54, VSIR, VTN, WASF1, WASF2, WDR24, WDR35, WDR62, WDR77, WDR91, WEE1, WEE2, WFDC11, WFS1, WHAMM, WHRN, WIF1, WIZ, WNT10B, WNT11, WNT16, WNT2B, WNT3A, WNT4, WNT5A, WNT7B, WNT9B, WT1, WWP2, WWTR1, XDH, XKR7, XPO1, XPO6, XRCC4, XRCC5, XYLT2, YTHDF1, YTHDF2, YWHAE, YWHAG, YWHAH, YY1, ZAP70, ZBTB1, ZBTB17, ZBTB6, ZBTB7B, ZFP36, ZFPM1, ZFYVE1, ZIC1, ZMIZ1, ZNF385A, ZNF431, ZNF451, ZNF460, ZNF593, ZNF675, ZNF827, ZP3, ZPR1, ZWILCH
